Paper: PMC5388361
Source: Rummagene, which extracts columns of genes from supplementary tables. Genes are given as human symbols even where the study used another organism, and not in the table's order.

Column: jmdh-10-145.nxml--Gene
Genes (20): BMP1, COL1A1, COL1A2, CREB3L1, CRTAP, FKBP10, MBTPS2, NBAS, P3H1, P4HB, PLOD2, PLS3, PPIB, SEC24D, SERPINF1, SERPINH1, SPARC, TMEM38B, WNT1, XYLT2
